Source: Rummagene, which extracts columns of genes from supplementary tables. Genes are given as human symbols even where the study used another organism, and not in the table's order.

Genes (5): SLC1A7, SLC1A1, SLC1A2, SLC1A3, SLC1A6
Column: ijms-21-09607.nxml--Protein
Caption: years old compared to the six samples from subjects < 40 years old (see **Table 4**)  Notch pathway and astrocytic EAAT expression in human astrocytes with age. There is a reduction in gene expression for both astrocytic EAAT transporters and Notch pathway associated genes with age in astrocytes isolated from human tissueNotch genesHES1HES6HES5HEY2HEY1BCL2Total FPKMNotch receptorsNOTCH2NOTCH1NOTCH3NOTCH4γ-secretase genesPSEN1PSEN2NCSTNAPH1AAPH1BPSENENNotch effectors/activatorsMAML1MED8RBPJFURINSum Notch related genes (FPKM)Glutamate transportersSLC1A2SLC1A3Total EAAT (FPKM)

Paper: PMC7766851
